Gene lists read by software from the paper's tables and supplementary files (Rummagene). Names were converted to human gene symbols, whatever the organism studied; row order is not kept.

Genes (1098): AAAS, AARS1, AARS2, AASS, ABAT, ABCA1, ABCA12, ABCA3, ABCA4, ABCB11, ABCB4, ABCC2, ABCC6, ABCG5, ABCG8, ABHD5, ACACA, ACAD8, ACAD9, ACADM, ACADS, ACADSB, ACADVL, ACAT1, ACO2, ACOX1, ACP4, ACP5, ACSF3, ACTA1, ACTL6B, ACTL7A, ADA, ADA2, ADAMTS13, ADAMTS17, ADAMTSL2, ADAR, ADARB1, ADCY5, ADGRG1, ADGRV1, ADK, ADPRS, ADSL, AFG3L2, AGA, AGL, AGPAT2, AGPS, AGR2, AGRN, AGTPBP1, AGXT, AHCY, AHI1, AICDA, AK1, AK2, AKR1C2, AKR1D1, ALDH18A1, ALDH1A2, ALDH1A3, ALDH3A2, ALDH5A1, ALDH6A1, ALDH7A1, ALDOA, ALDOB, ALG1, ALG11, ALG12, ALG2, ALG3, ALG6, ALG8, ALOX12B, ALOXE3, ALPL, ALS2, ALX3, AMHR2, AMN, AMPD2, AMT, ANO10, ANO5, ANTXR2, AP1B1, AP3B1, AP4M1, APOB, APRT, ARG1, ARL13B, ARL6, ARMC12, ARMC9, ARSB, ARSG, ASAH1, ASCC3, ASL, ASNS, ASPA, ASS1, ATF6, ATG7, ATM, ATOH7, ATP13A2, ATP1A2, ATP2A1, ATP6V0A4, ATP6V1B1, ATP7B, ATP8A2, ATP8B1, AUH, AVIL, B3GALT6, B3GAT3, B4GALNT1, B4GALT7, B9D2, BAAT, BBS1, BBS10, BBS12, BBS2, BBS4, BBS5, BBS7, BBS9, BCHE, BCKDHA, BCKDHB, BCS1L, BEST1, BHLHA9, BIN1, BLM, BLTP1, BMP1, BMPR1B, BPNT2, BRAT1, BRCA1, BRCA2, BRF1, BRIP1, BSND, C1QBP, C2CD3, CACNA2D2, CAD, CANT1, CAPN1, CAPN15, CAPN3, CARD11, CARMIL2, CARS1, CASQ2, CBS, CC2D2A, CCBE1, CCN6, CCR2, CD36, CDAN1, CDC20, CDC45, CDH23, CDH3, CDIN1, CEP120, CERKL, CFAP410, CFAP43, CFAP61, CFAP74, CFI, CFTR, CHAT, CHKA, CHRNA1, CHRND, CHRNE, CHRNG, CHST14, CHST3, CHST6, CIB2, CIT, CLCN1, CLCN7, CLCNKB, CLDN14, CLDN16, CLDN19, CLN3, CLN5, CLN6, CLN8, CLPB, CLPP, CLRN1, CNGA1, CNGA3, CNGB1, CNGB3, CNNM4, CNTNAP1, COA7, COL4A4, COL6A2, COLGALT1, COQ2, COQ4, COQ6, COQ7, COQ8A, COQ8B, COX10, CP, CPAP, CPLANE1, CPS1, CPT1A, CPT2, CRADD, CRB1, CRB2, CRLF1, CRLS1, CRPPA, CRX, CSF3R, CTC1, CTNS, CTSA, CTSC, CTSD, CTSF, CTSK, CUL7, CWF19L1, CYB5R3, CYBA, CYP11B1, CYP11B2, CYP17A1, CYP1B1, CYP21A2, CYP24A1, CYP27A1, CYP27B1, CYP2U1, CYP4F22, CYP4V2, CYP7B1, D2HGDH, DAAM2, DARS1, DARS2, DAW1, DBT, DCLRE1C, DCT, DDB2, DDC, DDR2, DEAF1, DEGS1, DGAT1, DGKE, DGUOK, DHCR24, DHCR7, DHDDS, DHH, DHODH, DHX37, DLD, DLL3, DNAAF11, DNAH11, DNAH2, DNAH5, DNAH7, DNAI1, DNAJB4, DNAJC30, DNASE2, DNMT3B, DOHH, DOK7, DOLK, DONSON, DPAGT1, DPH1, DPM1, DPM2, DPYD, DPYS, DRAM2, DSG4, DSP, DTYMK, DUOX2, DYNC2H1, DYNC2I2, DYSF, EARS2, ECEL1, ECHS1, EDAR, EDARADD, EFEMP2, EFL1, EIF2AK3, EIF2AK4, EIF2B2, EIF2B4, EIF2B5, ELAC2, ELP2, ENPP1, EOGT, EPRS1, ERCC2, ERCC4, ERCC5, ERCC6, ERCC8, ESCO2, ESRRB, ETFA, ETFB, ETFDH, ETHE1, EVC2, EXOSC3, EXOSC5, EXOSC9, EYS, F10, F13A1, F2, F5, F7, FA2H, FAH, FAM20C, FANCA, FANCC, FANCD2, FANCE, FANCI, FARS2, FARSA, FARSB, FBP1, FBXL4, FECH, FGB, FGF3, FGG, FH, FKBP10, FKRP, FKTN, FLII, FLVCR1, FLVCR2, FMO3, FOLR1, FOXE1, FOXE3, FOXRED1, FSHR, FUCA1, FXN, FZD6, G6PC1, G6PC3, GAA, GALC, GALE, GALK1, GALNS, GALNT2, GALNT3, GALT, GAMT, GAN, GATM, GBA1, GBA2, GBE1, GCDH, GCH1, GCK, GCM2, GCNT2, GDAP1, GDF5, GEMIN5, GFM1, GFPT1, GGCX, GGPS1, GH1, GHR, GHRHR, GIMAP5, GIPC3, GJA1, GJB2, GJC2, GLB1, GLDC, GLDN, GLE1, GLRX5, GLUL, GM2A, GMPPA, GMPPB, GNB5, GNE, GNPTAB, GNRHR, GOT2, GP1BA, GP1BB, GP9, GPAA1, GPD1, GPHN, GPI, GPIHBP1, GPT2, GRHPR, GRID2, GRIN1, GRM7, GRXCR1, GSS, GTPBP3, GUCY2D, GUSB, GYS2, HAAO, HADH, HADHA, HADHB, HARS2, HBB, HEATR3, HEPACAM, HES7, HEXA, HEXB, HFE, HFM1, HGD, HIBCH, HINT1, HJV, HK1, HKDC1, HLCS, HMGCL, HMGCR, HMGCS2, HOGA1, HPDL, HPGD, HPS5, HS2ST1, HSD11B2, HSD17B3, HSD17B4, HSD3B2, HTRA1, IARS1, IARS2, IBA57, IDH3A, IDUA, IFNGR1, IFT122, IFT140, IFT172, IFT52, IFT80, IGHMBP2, IHH, IL10RA, IL11RA, IL12RB1, IL7R, INPP5E, INPP5K, INPPL1, INSR, INTS11, IPO8, IRX5, ITGA2B, ITGA3, ITGB2, ITGB3, ITGB4, ITGB6, IVD, IYD, JAK3, JAM3, JUP, KARS1, KATNB1, KCNJ1, KCNJ10, KCNJ11, KCNJ13, KCNJ16, KCNQ1, KCNV2, KCTD7, KDELR2, KERA, KIF1A, KIF1C, KLHL40, KLHL7, KYNU, L2HGDH, LAMA2, LAMB2, LARS1, LARS2, LBR, LCA5, LCAT, LCK, LCT, LDHD, LEP, LFNG, LGI4, LHCGR, LHFPL5, LHX3, LIAS, LIG3, LIG4, LIM2, LIPA, LIPH, LIPT1, LMNA, LMOD3, LONP1, LOXHD1, LPAR6, LPL, LRAT, LRP4, LRP5, LRPPRC, LSS, LYST, LZTR1, MAK, MAN1B1, MAN2B1, MANBA, MARS1, MBTPS1, MC2R, MCCC1, MCCC2, MCM3AP, MCOLN1, MCPH1, MDH2, MECR, MED23, MED25, MED27, MEFV, MEGF10, MERTK, MFN2, MFRP, MFSD2A, MFSD8, MGAT2, MIPEP, MKKS, MKS1, MLC1, MLH1, MLYCD, MMAA, MMAB, MMACHC, MMP20, MMP21, MMUT, MOCS1, MOGS, MOS, MPC1, MPDU1, MPI, MPL, MPO, MPV17, MRE11, MSMO1, MTFMT, MTHFD1, MTHFR, MTO1, MTR, MTRR, MTTP, MUSK, MUTYH, MVK, MYH3, MYH7, MYMK, MYO15A, MYO5B, MYO7A, NADSYN1, NAE1, NAGLU, NAGS, NALCN, NANS, NARS1, NARS2, NAXE, NBAS, NBEAL2, NBN, NCF2, NCKAP1L, NDST1, NDUFAF3, NDUFAF5, NDUFAF6, NDUFB8, NDUFS1, NDUFS3, NDUFS7, NDUFS8, NDUFV1, NECTIN4, NEK1, NEK10, NEU1, NEUROG3, NFU1, NGLY1, NHLRC1, NHLRC2, NIPAL4, NKX6-2, NLRP5, NLRP7, NMNAT1, NNT, NPC1, NPC2, NPHP3, NPHP4, NPHS1, NPHS2, NPR2, NR2E3, NRCAM, NSUN2, NTNG2, NTRK1, NUBPL, NUP107, NUP93, NUS1, OAT, OCA2, OGDH, OGDHL, OPA3, ORAI1, ORC1, ORC6, OSGEP, OTOA, OTOF, OTUD6B, OTULIN, OXCT1, P2RY12, PADI6, PAH, PANK2, PARK7, PARN, PC, PCCA, PCCB, PCDH15, PCSK1, PCYT1A, PCYT2, PDE6A, PDE6B, PDE6C, PDHB, PDSS1, PDX1, PDXK, PDZD7, PEPD, PEX1, PEX10, PEX16, PEX26, PEX5, PEX6, PEX7, PFKM, PGAP2, PGAP3, PGM1, PGM3, PHGDH, PHKG2, PHYH, PI4KA, PIBF1, PIEZO1, PIGB, PIGC, PIGK, PIGN, PIGO, PIGS, PIGT, PIGV, PIGW, PINK1, PKHD1, PKLR, PLA2G4A, PLA2G6, PLAA, PLCE1, PLCZ1, PLD1, PLG, PLOD1, PLPBP, PLXNA1, PMM2, PMPCA, PMPCB, PMS2, PNKP, PNLDC1, PNP, PNPLA1, PNPLA2, PNPLA6, PNPO, PNPT1, POC1A, POGLUT1, POLG, POLR1C, POLR3A, POLR3B, POMGNT1, POMGNT2, POMT1, POMT2, POP1, POPDC3, POR, PPA2, PPIL1, PPOX, PPP2R3C, PPT1, PRDM12, PRDX3, PRF1, PRKDC, PRKN, PRMT7, PROC, PROM1, PROP1, PRORP, PROS1, PRSS56, PRUNE1, PSAP, PSAT1, PSMB8, PTPN23, PTRHD1, PTS, PYCR1, PYCR2, PYGL, PYGM, PYROXD1, QARS1, QDPR, RAB27A, RAB34, RACGAP1, RAD51C, RAG1, RAG2, RAPSN, RARS1, RARS2, RASGRP2, RCBTB1, RECQL4, RFT1, RFX6, RIPK4, RLBP1, RMND1, RNASEH2A, RNASEH2B, RNASEH2C, RNF216, RNPC3, ROBO3, ROR2, RPE65, RPGRIP1, RPGRIP1L, RPIA, RPL3L, RRM2B, RSPO4, RTN4IP1, RTTN, RYR1, SACS, SAMD9L, SAMHD1, SAR1B, SBDS, SBF1, SBF2, SC5D, SCARF2, SCN1B, SCN4A, SCN5A, SCN9A, SCO2, SCUBE3, SCYL1, SDHA, SDHAF1, SDHD, SDR9C7, SEC23B, SEC24D, SELENON, SEPSECS, SERAC1, SERPINA1, SETX, SGCA, SGCB, SGCG, SGPL1, SGSH, SH3TC2, SHMT2, SI, SIGMAR1, SKIC2, SLC10A7, SLC11A2, SLC12A1, SLC12A3, SLC12A5, SLC13A3, SLC13A5, SLC17A5, SLC18A2, SLC19A2, SLC19A3, SLC1A4, SLC22A12, SLC22A5, SLC25A1, SLC25A12, SLC25A13, SLC25A15, SLC25A19, SLC25A20, SLC25A22, SLC25A26, SLC25A38, SLC25A46, SLC26A2, SLC26A3, SLC26A4, SLC27A4, SLC29A3, SLC2A10, SLC2A2, SLC34A1, SLC34A3, SLC35A1, SLC35C1, SLC38A8, SLC39A14, SLC39A4, SLC39A7, SLC39A8, SLC45A2, SLC46A1, SLC4A1, SLC4A11, SLC4A4, SLC52A2, SLC52A3, SLC5A1, SLC5A5, SLC5A7, SLC6A19, SLC6A3, SLC7A7, SLC9A3, SLCO2A1, SLURP1, SMARCAL1, SMN2, SMO, SMOC1, SMPD1, SNAPC4, SORD, SPG11, SPINT2, SPTA1, SPTBN2, SRD5A2, ST3GAL3, ST3GAL5, STAMBP, STAR, STAT1, STIM1, STRA6, STRC, STUB1, STXBP2, SUCLA2, SUCLG1, SULT2B1, SUMF1, SUN5, SUOX, SURF1, SYNJ1, TACR3, TACSTD2, TAF2, TALDO1, TAMM41, TARS2, TAT, TBC1D24, TBCD, TBCK, TBX19, TBXAS1, TCIRG1, TF, TFR2, TG, TGDS, TGFB1, TGM1, TGM5, TH, THOC6, THPO, TIMM50, TJP2, TK2, TMC1, TMEM138, TMEM216, TMEM218, TMEM231, TMEM67, TMPRSS3, TMX2, TNFRSF11A, TNR, TOE1, TOP3A, TP53RK, TPI1, TPK1, TPO, TPP1, TRAPPC11, TRIM32, TRIM37, TRIP13, TRIT1, TRMU, TRNT1, TRPM1, TRPM6, TRPV6, TSEN2, TSFM, TSHR, TSPEAR, TTC21B, TTI1, TTI2, TTN, TULP1, TWNK, TYK2, TYMP, TYR, TYRP1, UBA5, UBR1, UGDH, UGT1A1, UNC13D, UNC45A, UQCC2, UQCRC2, UROS, USB1, USH1C, USH2A, USP53, VAC14, VARS1, VARS2, VDR, VHL, VLDLR, VMA12, VPS41, VRK1, VWF, WARS2, WASHC4, WDR1, WDR19, WDR35, WDR62, WDR73, WDR81, WFS1, WNT1, WNT10A, WNT10B, WNT7A, WRN, WWOX, XPA, XRCC4, YARS1, YARS2, ZBTB11, ZMPSTE24, ZMYND10, ZNF335
Column: 41467_2025_63234_MOESM6_ESM.xlsx-Fig3a-gene

Genes (103): AARS1, ABCA4, ACTA1, ACTL6B, ADAR, ADCY5, AFG3L2, ALDH18A1, ANO5, APOB, ATM, ATP1A2, BEST1, BMPR1B, BRCA1, BRCA2, BRIP1, CAPN3, CARD11, CASQ2, CDH23, CFI, CFTR, CHRNA1, CLCN1, CLCN7, CYP11B1, DEAF1, DHDDS, DHX37, DSP, EDAR, EDARADD, ENPP1, F5, FH, FSHR, GATM, GBA1, GCK, GDF5, GH1, GHR, GJA1, GJB2, GNE, GP1BA, GRIN1, HBB, HK1, HTRA1, ITGB3, KCNJ11, KCNQ1, KLHL7, LMNA, LPL, LRP5, LZTR1, MFN2, MLH1, MVK, MYH3, MYH7, MYO7A, NAGLU, NALCN, NPR2, OPA3, ORAI1, PDE6B, PDX1, PIEZO1, PMS2, POLG, POLR3B, PPOX, PROC, PROS1, RYR1, SAMD9L, SCN1B, SCN4A, SCN5A, SCN9A, SDHA, SDHD, SETX, SLC4A1, SLCO2A1, SPTBN2, STAT1, STIM1, STUB1, TBC1D24, TGFB1, TMC1, TTN, TWNK, VHL, VWF, WFS1, YARS1
Column: 41467_2025_63234_MOESM6_ESM.xlsx-Fig3b-gene; 41467_2025_63234_MOESM6_ESM.xlsx-Table3-gene

Genes (415): ABCB6, ABL1, ACTC1, ACTG1, ACTG2, ACTN4, ACVR1, ACVRL1, ADNP, AGO2, AKT3, ANKH, ANKRD11, ANKRD17, APP, AQP5, ARF1, ARID1A, ARID1B, ARMC5, ATL1, ATP1A1, ATP1A3, ATP2A2, ATP2C1, ATP6V1B2, AVP, BAG3, BAP1, BARD1, BCL11A, BICD2, BMPR1A, BPTF, BRAF, BRIP1, BRPF1, CACNA1C, CACNA1E, CACNA1G, CALM1, CALM2, CALM3, CAMK2B, CAMTA1, CAPN5, CARD14, CBL, CDC42, CDH1, CDK13, CDK19, CDKN2A, CEBPA, CELA2A, CHD1, CHD2, CHD5, CHD7, CHD8, CHEK2, CHMP4B, CHN1, CNOT3, COL1A1, COL2A1, COL4A1, COL5A1, COMP, COPA, CREBBP, CRX, CSNK2A1, CSNK2B, CTCF, CTLA4, CTNNA1, CUL3, CYFIP2, DDX41, DHX16, DHX30, DLG4, DLL1, DLL4, DNAJB6, DNMT1, DPF2, DYNC1H1, DYRK1A, EBF3, EED, EEF1A2, EFTUD2, EGLN1, EHMT1, ENG, EP300, ERF, ETV6, EXT1, EZH2, FAM111A, FBN1, FBN2, FBXO11, FGF10, FGF12, FGF8, FGF9, FGFR2, FLNC, FLT4, FN1, FOXC1, FOXC2, FOXF1, FOXG1, FOXP1, FZD4, GABBR2, GABRA1, GABRA2, GABRB2, GABRB3, GABRG2, GARS1, GATAD2B, GFAP, GJA8, GLI3, GLUD1, GNA11, GNAI3, GNAO1, GNAS, GNB1, GNB2, GNB4, GREB1L, GRIA2, GRIN2A, GRIN2B, GRIN2D, GUCA1A, H3-3B, HBA2, HCN1, HCN4, HECW2, HNF4A, HNRNPK, HNRNPU, HRAS, HSF4, HSPB1, IKZF1, IRF2BPL, JAK1, KANSL1, KAT6A, KAT8, KCNA1, KCNA2, KCNB1, KCNC1, KCNC2, KCNC3, KCND3, KCNH1, KCNJ2, KCNJ5, KCNK3, KCNN3, KCNQ3, KCNQ4, KCNT1, KCNT2, KCTD1, KDM3B, KDM6B, KIF11, KIF21A, KIF5A, KIT, KLF1, KMT2A, KMT2B, KMT2D, KMT5B, KRAS, KRIT1, KRT12, KRT16, KRT17, KRT6A, LGI1, LITAF, LMBRD2, LMNB1, LMX1A, LMX1B, LOX, LRRK2, MAF, MAP2K1, MAP2K2, MAP3K1, MAP3K7, MAPK1, MAPRE2, MECOM, MED13L, MEF2C, MEIS2, MEN1, MIP, MNX1, MORC2, MRAS, MTOR, MYCN, MYH14, MYH9, MYOC, MYRF, MYT1L, NAA15, NCDN, NEDD4L, NF1, NF2, NFE2L2, NFIB, NFIX, NFKB1, NIPA1, NIPBL, NKX2-1, NLRC4, NOD2, NOG, NOTCH1, NOTCH2, NOTCH3, NPTX1, NR2F1, NR3C1, NR3C2, NR4A2, NSD1, NSD2, OTX2, PAFAH1B1, PAK1, PAX2, PAX6, PAX9, PBX1, PCSK9, PDE4D, PDGFRB, PHACTR1, PHIP, PIK3R2, PKD2, PKP2, PLCG2, POGZ, POU3F3, POU4F3, PPP2CA, PPP2R1A, PPP2R5D, PPP3CA, PRKAG2, PRKAR1A, PRNP, PROKR2, PRPF3, PRPF31, PRPF8, PRRT2, PRSS1, PSEN1, PSEN2, PTCH1, PTDSS1, PTEN, PTHLH, PUF60, PURA, QRICH1, RAB11B, RAB7A, RAC1, RAC3, RAD51, RAF1, RALA, RAP1B, RB1, RBPJ, RIGI, RIT1, RORA, RPL15, RPS19, RPSA, RUNX1, RYR2, SAMD9L, SATB1, SATB2, SCN1A, SCN3A, SCN8A, SDHC, SETD5, SFTPC, SGCE, SHH, SIX1, SIX3, SLC1A2, SLC20A2, SLC40A1, SLC6A1, SLFN14, SMAD3, SMAD4, SMARCA2, SMARCC2, SMARCE1, SMCHD1, SNAP25, SNCA, SNRNP200, SOS1, SOS2, SOX11, SOX2, SOX5, SOX9, SPAST, SPECC1L, SPOP, SPTAN1, SPTLC1, SRP54, SSBP1, STAG1, STAT3, STING1, STK11, STX1B, SUZ12, SYK, SYNGAP1, SYT1, TAOK1, TBL1XR1, TBR1, TBX1, TBX5, TCF4, TCOF1, TEK, TFAP2B, TGFB2, TGFB3, TGFBI, TGFBR1, TGFBR2, THAP1, THRA, TIMP3, TLK2, TNFRSF1A, TNNT2, TNPO2, TPM2, TRAF7, TRIO, TRIP12, TRPS1, TRPV3, TRPV4, TRRAP, TSC1, TSC2, TSPAN12, TTR, TUBA1A, TUBA4A, TUBB2A, TUBB2B, TUBB3, TUBB4A, TUBG1, UBE3A, UMOD, VAMP2, VCP, VPS4A, WDR26, XPR1, YWHAG, YY1, ZBTB18, ZBTB20, ZBTB7A, ZEB2, ZIC2, ZMYND11
Column: 41467_2025_63234_MOESM6_ESM.xlsx-Table1-gene

Genes (477): AARS1, AARS2, ABCA12, ABCA4, ABCB11, ABCB4, ABCC6, ABCC8, ABCC9, ABL1, ACTA1, ACTB, ACTC1, ACTG1, ACTG2, ACTL6B, ACVRL1, ADAMTSL2, ADAR, ADCY5, AFG3L2, AIFM1, ALDH18A1, ALK, ALPL, ALS2, AMT, ANO5, APOB, APOE, AR, ARL6, ARX, ASAH1, ATM, ATP1A1, ATP1A2, ATP1A3, ATP7A, ATP8B1, ATRX, B3GALT6, BAP1, BBS2, BCKDHB, BCS1L, BEST1, BICD2, BMPR1B, BRAF, BRAT1, BRCA1, BRCA2, BRIP1, BTK, CACNA1A, CACNA1C, CALM1, CALM2, CALM3, CAPN3, CARD11, CASK, CASQ2, CASR, CAV3, CC2D2A, CDH1, CDH23, CDKN2A, CFH, CFI, CFTR, CHD7, CHEK2, CHRNA1, CHRND, CHRNE, CHRNG, CLCN1, CLCN7, CLN3, CLN6, CLRN1, CNGA1, CNGB1, CNNM2, COL1A1, COL4A3, COL4A4, COL6A2, COMP, COQ4, CPLANE1, CPT2, CRB1, CREBBP, CRX, CTNS, CTSC, CYP11B1, CYP11B2, CYP1B1, DBT, DCLRE1C, DCTN1, DDX41, DEAF1, DES, DHDDS, DHH, DHX37, DNM1L, DNM2, DNMT1, DNMT3A, DPAGT1, DSP, DYNC1H1, DYSF, EBP, EDA, EDAR, EDARADD, EEF1A2, EGFR, EGR2, ELANE, ENPP1, EPHB4, ERCC2, ERCC4, ERCC6, EXT2, EYS, F5, F8, F9, FANCC, FANCD2, FARS2, FBN1, FBN2, FBXW7, FGFR1, FGFR2, FGFR3, FGG, FH, FHL1, FKRP, FKTN, FLNA, FLNB, FLNC, FN1, FOXC1, FSHR, GABBR2, GABRA1, GABRB3, GABRG2, GARS1, GATA2, GATA4, GATM, GBA1, GBE1, GCH1, GCK, GDAP1, GDF5, GGCX, GH1, GHR, GHRHR, GJA1, GJB2, GLB1, GMPPB, GNAO1, GNAS, GNE, GNPTAB, GP1BA, GRIN1, GRIN2B, GUCY2D, GUSB, H3-3B, HADH, HADHA, HADHB, HBA2, HBB, HCN1, HCN4, HK1, HNF1A, HNF1B, HNF4A, HPRT1, HRAS, HSD17B4, HSPB1, HTRA1, IDUA, IFIH1, IFT140, IFT172, IGHMBP2, IHH, IKBKG, IMPG2, INF2, INSR, IRF6, ITGB3, ITPR1, KARS1, KCNH1, KCNH2, KCNJ11, KCNJ2, KCNMA1, KCNQ1, KCNQ2, KCNT1, KIF1A, KIT, KLF1, KLHL7, KMT2D, KRAS, KRT14, KRT17, KRT5, KYNU, L1CAM, LAMA2, LAMB2, LARS2, LCAT, LHCGR, LIPA, LMNA, LPL, LRAT, LRP4, LRP5, LRP6, LSS, LZTR1, MAF, MAP2K1, MAP3K7, MC4R, MECP2, MED12, MED13L, MEGF10, MERTK, MFN2, MFRP, MITF, MKKS, MLH1, MORC2, MPZ, MSH6, MT-ND1, MT-ND5, MTOR, MUSK, MUTYH, MVK, MYBPC3, MYH3, MYH7, MYH9, MYO5B, MYO7A, MYRF, NAGLU, NALCN, NDP, NDUFS8, NDUFV1, NEFL, NF1, NFIX, NKX2-1, NLRC4, NOD2, NOG, NPHP3, NPR2, NR2E3, NR5A1, NRAS, NSD1, OCA2, OCRL, OFD1, OPA1, OPA3, ORAI1, OTOF, PAX2, PAX3, PAX6, PCDH15, PCSK9, PDE6A, PDE6B, PDGFRB, PDX1, PEX1, PEX10, PEX6, PEX7, PIEZO1, PIGA, PIK3CA, PITX2, PLA2G6, PLP1, PMP22, PMS2, PNKP, PNPLA6, PNPT1, POLG, POLR1C, POLR3B, POMGNT1, POMGNT2, POMT1, POMT2, POR, PPA2, PPOX, PPP3CA, PRF1, PRKAG2, PRKAR1A, PRKN, PRNP, PROC, PROM1, PROS1, PRPF31, PRPF8, PRPH2, PRPS1, PSAP, PSEN1, PTCH1, PTEN, PTPN11, PYCR1, RAD51C, RAF1, RAG1, RAG2, RAPSN, RDH12, RECQL4, RET, RHAG, RHO, RIT1, RLBP1, RP2, RPE65, RPGR, RPGRIP1, RPS6KA3, RTEL1, RYR1, RYR2, SAMD9, SAMD9L, SBDS, SCN1A, SCN1B, SCN2A, SCN3A, SCN4A, SCN5A, SCN8A, SCN9A, SDHA, SDHD, SETX, SIX1, SLC17A5, SLC25A13, SLC26A2, SLC26A4, SLC2A1, SLC32A1, SLC4A1, SLC4A11, SLCO2A1, SMAD4, SMARCA2, SMARCA4, SMARCB1, SMC1A, SMCHD1, SMN2, SMPD1, SNRNP200, SOX10, SPOP, SPTAN1, SPTB, SPTBN2, SPTLC1, STAT1, STAT3, STIM1, STK11, STUB1, SURF1, TBC1D24, TBL1XR1, TBX4, TBX5, TERT, TGFB1, TGFBI, TGFBR2, THRB, TK2, TMC1, TMEM67, TNNC1, TNNT2, TP53, TP63, TPM1, TPM2, TPM3, TRIM32, TRPS1, TRPV3, TRPV4, TSC2, TSHR, TTC21B, TTN, TUBB, TUBB3, TUBB4A, TULP1, TWIST1, TWNK, TYR, UGT1A1, USH1C, USH2A, USP9X, VCP, VHL, VRK1, VWF, WAS, WDR19, WDR35, WFS1, WNT10A, WRN, WWOX, YARS1, ZC4H2
Column: 41467_2025_63234_MOESM6_ESM.xlsx-Table4-gene

Genes (137): ACVRL1, AKT3, APC, ARID1A, ATL1, ATP1A2, ATP1A3, ATP2A2, BMPR2, BRAF, CACNA1A, CACNA1C, CACNA1G, CALM3, CDC42, CDK19, CHN1, COL1A1, CREBBP, CYFIP2, DICER1, DNAJB6, DNM1, DNMT3A, EFTUD2, EHMT1, ELANE, ENG, EP300, ETV6, EYA1, FAS, FBN1, FGF10, FGFR1, FGFR2, FOXC1, FOXG1, FOXP1, FZD4, GABBR2, GABRA1, GATA3, GLUD1, GNA11, GNAO1, GRIN2A, GRIN2B, GUCA1A, HMBS, HNF1B, HRAS, IFIH1, JAG1, KCNA1, KCNH1, KCNH2, KCNJ5, KCNQ2, KCNQ4, KIF5A, KLF1, KRAS, MAP2K1, MAP2K2, MEF2C, MEN1, MORC2, MTOR, MYH9, MYOC, MYT1L, NIPBL, NKX2-5, NOG, NR3C1, NR3C2, NR5A1, NRAS, NSD1, OTX2, PAFAH1B1, PAX2, PAX6, PAX8, PCSK9, PDE4D, PIK3CD, PKD1, PKD2, PPP2CA, PPP2R1A, PPP2R5D, PPP3CA, PRNP, PRSS1, PSEN1, PTCH1, PTEN, RAD51, RET, RIT1, RPS19, RYR2, SATB2, SCN1A, SCN2A, SCN3A, SFTPC, SHH, SMAD3, SMAD4, SMARCB1, SMCHD1, SOS1, SOX10, SOX11, SOX2, SOX5, SPAST, STK11, STXBP1, SYNGAP1, SYT1, TBL1XR1, TBX5, TCF4, TNNT2, TPM2, TRIO, TRPM4, TRPV3, TRPV4, TSC2, UBE3A, UMOD, VAMP2
Column: 41467_2025_63234_MOESM6_ESM.xlsx-Supplementary_Fig1a-b-gene

Genes (161): ACTN4, ACVR1, ADNP, AGO2, ANKRD17, AQP5, ARF1, ARID1B, ARMC5, ATP2C1, ATP6V1B2, AVP, BCL11A, BPTF, BRPF1, CACNA1E, CAMK2B, CAMTA1, CAPN5, CDC42, CDK19, CEBPA, CHD1, CHD2, CHD5, CHD8, CHMP4B, CNOT3, COL5A1, COPA, CSNK2B, CTNNA1, CYFIP2, DHX30, DLG4, DLL1, DLL4, DYRK1A, EED, EFTUD2, EGLN1, EHMT1, FBXO11, FGF12, FGF8, FGF9, FLT4, FOXG1, FZD4, GATAD2B, GFAP, GLUD1, GRIA2, GRIN2A, GRIN2D, HNRNPK, HNRNPU, IRF2BPL, KANSL1, KAT6A, KCNB1, KCNC1, KCNC2, KCNC3, KCNJ5, KCNN3, KCNQ4, KCNT2, KDM3B, KDM6B, KIF21A, KMT5B, KRIT1, LGI1, LITAF, LMBRD2, LMX1A, LOX, MAP3K1, MAPRE2, MECOM, MEF2C, MEIS2, MEN1, MNX1, MRAS, MYOC, MYT1L, NAA15, NCDN, NF2, NFIB, NIPA1, NIPBL, NR2F1, NR3C1, PAFAH1B1, PAK1, PAX9, PBX1, PDE4D, PHIP, PKP2, POGZ, PPP2CA, PROKR2, PRSS1, PSEN2, PTHLH, PURA, QRICH1, RAC3, RALA, RAP1B, RIGI, RORA, RPL15, RPS19, RPSA, SATB1, SATB2, SETD5, SGCE, SIX3, SLC1A2, SLC20A2, SLC40A1, SLC6A1, SMAD3, SMARCC2, SOS2, SOX11, SOX2, SOX5, SOX9, STAG1, STING1, STX1B, SUZ12, SYK, SYNGAP1, TBR1, TCF4, TCOF1, TFAP2B, THAP1, THRA, TLK2, TNPO2, TRAF7, TRIP12, TUBB2A, TUBB2B, UMOD, WDR26, XPR1, YWHAG, YY1, ZBTB18, ZIC2, ZMYND11
Column: 41467_2025_63234_MOESM6_ESM.xlsx-Supplementary_Fig3g-gene

Paper: PMC12462468 (part 2 of 3)
